Source: Rummagene, which extracts columns of genes from supplementary tables. Genes are given as human symbols even where the study used another organism, and not in the table's order.

Genes (7): ABCB6, CD44, EGFR, EIF2AK3, HNF4A, KRT19, SOX9
Column: mmc1.pdf-4-CK20; mmc6.pdf-55-CK20

Genes (7): ATXN7L1, BRAF, CROT, CYP3A5, NAPEPLD, TCAF1, TRIM4
Column: mmc1.pdf-5-Unnamed_1; mmc6.pdf-56-Unnamed_1

Genes (14): ABCB6, ALDH1A1, CD44, CDH1, CHGA, EGFR, EIF2AK3, FABP1, HNF4A, KRT14, KRT19, KRT5, SOX9, VIM
Column: mmc5.xlsx-Sheet1-Protein

Paper: PMC12047494
